Paper: PMC9166310
Gene lists read by software from the paper's tables and supplementary files (Rummagene). Names were converted to human gene symbols, whatever the organism studied; row order is not kept.

Column: 12920_2022_Article_1281.nxml--Nearest_gene; 12920_2022_1281_MOESM1_ESM.docx-0-Unnamed_3; 12920_2022_1281_MOESM1_ESM.docx-1-Nearest_gene
Caption: early-life head circumference, 27 genome-wide significant or suggestive loci (P values < 5 × **1**)  Results of the 27 SNPs with P values < 5 × 10–6 in the discovery phaseHMGA2C12orf65NT5C2ARFGEF2MYCL1TOP1GRB10CENPWCRHR1ZNF385BMLLT3ELF2TNFSF12-TNFSF13TBX15PPP2R2AZBTB38RPL37ALUZP1GK5KCNK13RC3H2FAM69AC9MIR3668PARK2PDZD2TRPM6
Genes (26): MYCL, HMGA2, RC3H2, CRHR1, CENPW, PDZD2, ARFGEF2, DIPK1A, ZBTB38, PPP2R2A, TOP1, NT5C2, MTRFR, GRB10, TBX15, RPL37A, PRKN, GK5, ZNF385B, TNFSF12-TNFSF13, ELF2, LUZP1, MLLT3, KCNK13, TRPM6, C9

Column: 12920_2022_1281_MOESM1_ESM.docx-2-Nearest_gene; 12920_2022_1281_MOESM1_ESM.docx-4-Nearest_gene; 12920_2022_1281_MOESM1_ESM.docx-5-Nearest_gene; 12920_2022_1281_MOESM1_ESM.docx-6-Nearest_gene; 12920_2022_1281_MOESM1_ESM.docx-7-Nearest_gene; and 3 more
Caption: the replication stage of early-life head cirvumference analysis, we included 4 studies (N = 69**1**)  Additional file 1. Additional data includes 15 tables, 3 figures and additional cohort information and methods
Genes (7): MYCL, TOP1, MTRFR, NT5C2, ARFGEF2, GRB10, HMGA2
